Gene lists read by software from the paper's tables and supplementary files (Rummagene). Names were converted to human gene symbols, whatever the organism studied; row order is not kept.

Genes (12): CEACAM1, FYN, MAPK14, CD55, CLU, TFPI, F8, MERTK, ENTPD1, PIK3R1, CD40LG, PROS1
Column: 41598_2024_61194_MOESM1_ESM.pdf-0-Unnamed_0

Genes (10): PROS1, P2RX1, MAPK14, MERTK, PIK3R1, CLU, CD59, CD55, CYP4F2, TFPI
Column: 41598_2024_61194_MOESM1_ESM.pdf-1-DECRGs

Genes (10): CR1, GNAQ, EMILIN2, RAB27A, FYN, ITGAM, CEACAM1, ITPR3, PRKACB, RASGRP1
Column: 41598_2024_61194_MOESM1_ESM.pdf-1-DECRGs_1

Genes (8): F8, PIK3CB, AK3, ENTPD1, F3, MASP2, CD40LG, PABPC4
Column: 41598_2024_61194_MOESM1_ESM.pdf-1-DECRGs_2

Paper: PMC11076290
